Paper: PMC11612265
Source: Rummagene, which extracts columns of genes from supplementary tables. Genes are given as human symbols even where the study used another organism, and not in the table's order.

Column: CTM2-14-e70098.nxml-TABLE_2-Target
Genes (5): HK2, LDHA, PDP1, PFKFB3, PKM
